Gene lists read by software from the paper's tables and supplementary files (Rummagene). Names were converted to human gene symbols, whatever the organism studied; row order is not kept.

Genes (5): EPAS1, NPAS1, NPAS3, NPAS2, HIF1A
Column: 41598_2024_Article_63419.nxml-Table_3-Unnamed_0

Paper: PMC11148172
